Paper: PMC9586981
Gene lists read by software from the paper's tables and supplementary files (Rummagene). Names were converted to human gene symbols, whatever the organism studied; row order is not kept.

Column: 41467_2022_33933_MOESM7_ESM.xlsx-Supplementary_4-Unnamed_2; 41467_2022_33933_MOESM7_ESM.xlsx-Supplementary_4-Unnamed_12
Genes (5): DHCR24, DHCR7, HMGCR, HSD17B7, MVD

Column: 41467_2022_33933_MOESM4_ESM.xlsx-Ark1-The_interactome_of_GRAMD1C-EGFP_vs_EGFP
Caption: As we found cholesterol depletion to increase autophagy initiation (Figs. **1**)  Supplementary Data 1
Genes (1666): AAAS, AASDHPPT, ABCB7, ABCD3, ABCF3, ABHD10, ABHD12, ABHD14B, ABHD16A, ABHD17B, ABHD5, ABI1, ACACA, ACAD9, ACADVL, ACLY, ACSL1, ACSL3, ACSL4, ACTA1, ACTB, ACTL6A, ACTN1, ACTR1A, ADA, ADAM10, ADAM9, ADI1, ADO, ADPGK, ADRM1, AFG3L2, AGPAT1, AGPS, AGTRAP, AHCY, AHNAK, AHNAK2, AIFM2, AIMP1, AIMP2, AIP, AKAP12, ALDH18A1, ALDH1B1, ALDH3A2, ALDH7A1, ALG1, ALG2, ALG5, ALG9, ALKBH4, ALOX5, ALYREF, AMFR, AMPD2, ANKRD17, ANKRD52, ANLN, ANP32A, ANP32B, ANP32E, ANXA1, ANXA11, ANXA2, ANXA7, AP1G2, AP3D1, AP3M1, AP5B1, APMAP, APOBEC3C, APOL2, ARAP3, ARCN1, ARF3, ARF4, ARFGAP1, ARFGEF1, ARFGEF2, ARFIP2, ARHGAP29, ARHGDIA, ARHGEF40, ARL1, ARL6IP1, ARL6IP4, ARL6IP5, ARL6IP6, ARL8A, ARL8B, ARMC8, ARMCX3, ASAH1, ASNS, ASPH, ASPHD2, ATG2A, ATG9A, ATL2, ATL3, ATM, ATOX1, ATP1A1, ATP1A2, ATP1B3, ATP2A2, ATP2B1, ATP5F1A, ATP5F1B, ATP5F1C, ATP5ME, ATP5MF, ATP5MG, ATP5MK, ATP5PB, ATP5PD, ATP5PF, ATP5PO, ATP6AP2, ATP6V1A, ATP6V1B2, ATP6V1H, ATR, ATXN10, ATXN2L, AUP1, AURKA, AXL, AZGP1, B2M, B4GAT1, BAG2, BAG3, BAG5, BAG6, BAIAP2L1, BAX, BCAM, BCAP31, BCAT1, BCCIP, BCL2L1, BNIP1, BOLA1, BOLA2, BOP1, BPNT2, BRAT1, BRK1, BSG, BTAF1, BTF3, BUB3, BZW1, BZW2, C19orf25, C1QBP, C2orf69, CACYBP, CAD, CALCOCO1, CALR, CALU, CAMK2D, CAMK2G, CAMK4, CANX, CAP1, CAPN1, CAPN2, CAPNS1, CAPRIN1, CAPZA1, CAPZA2, CAPZB, CARHSP1, CARM1, CARMIL2, CARS1, CAST, CAT, CAVIN1, CBR1, CBS, CCAR2, CCDC47, CCN1, CCNB1, CCND2, CCS, CCT2, CCT3, CCT4, CCT5, CCT6A, CCT7, CCT8, CD151, CD2AP, CD320, CD40, CD44, CD70, CD81, CD9, CDA, CDC20, CDC42, CDC42EP1, CDK1, CDK2, CDK5RAP3, CDK6, CDKAL1, CELF1, CELSR3, CEMIP2, CEP43, CEP55, CEP78, CEPT1, CERS2, CFL1, CHCHD2, CHLSN, CHORDC1, CHP1, CIAO1, CIAO2B, CIAPIN1, CIP2A, CISD1, CISD2, CKAP4, CKAP5, CLASP1, CLASP2, CLCC1, CLN6, CLPTM1, CLPTM1L, CLPX, CLTA, CLTC, CLU, CLUH, CMBL, CNBP, CNN2, CNN3, CNOT1, CNOT12, CNP, CNTNAP1, COASY, COG4, COLGALT1, COMT, COPA, COPB1, COPB2, COPE, COPG1, COPG2, COPZ1, COQ5, COQ6, COQ8B, CORO1C, COX17, COX4I1, COX5A, COXFA4, CPD, CPOX, CPPED1, CPT2, CRELD1, CRKL, CSDE1, CSE1L, CSK, CSNK2A1, CSNK2A2, CSNK2B, CSPG4, CSRP1, CSRP2, CSTF1, CSTF2, CTBP2, CTNNA1, CTNNB1, CTNND1, CTPS1, CTSB, CTSD, CTSG, CTTN, CUL2, CUL4B, CUL7, CWF19L1, CYB5A, CYB5B, CYB5R1, CYB5R3, CYC1, CYFIP1, CYP51A1, DAD1, DAG1, DAGLB, DARS1, DBN1, DCAF12, DCAKD, DCBLD2, DCD, DCK, DCP1B, DCTN2, DCTPP1, DDB1, DDOST, DDRGK1, DDX1, DDX17, DDX20, DDX21, DDX39A, DDX3X, DDX47, DDX5, DECR1, DECR2, DEFA3, DEK, DERL1, DFFA, DHCR24, DHCR7, DHODH, DHRS2, DHRS7, DHX15, DHX36, DHX9, DIABLO, DMBT1, DNAAF5, DNAJA1, DNAJA2, DNAJA3, DNAJB1, DNAJB11, DNAJB12, DNAJB2, DNAJC1, DNAJC10, DNAJC13, DNAJC16, DNAJC19, DNAJC9, DNM1L, DNPEP, DOCK7, DOLPP1, DPAGT1, DPF2, DPM1, DPM3, DPYSL2, DPYSL3, DRG1, DSC1, DSG1, DSP, DSTN, DTX3L, DUSP3, DUT, DYNC1H1, DYNLL1, DYNLRB1, EBP, ECPAS, EDC4, EDIL3, EEF1A1, EEF1A2, EEF1B2, EEF1D, EEF1E1, EEF1G, EEF2, EFTUD2, EIF2B1, EIF2B2, EIF2B3, EIF2B4, EIF2B5, EIF2S1, EIF2S2, EIF2S3, EIF3B, EIF3C, EIF3D, EIF3E, EIF3F, EIF3I, EIF4A2, EIF4E, EIF4E2, EIF4G1, EIF4G2, EIF4H, EIF5A, EIF6, ELAVL1, ELOB, ELOC, ELOVL1, ELOVL7, ELP1, EMC1, EMC2, EMC7, EMD, ENC1, ENO1, ENY2, EPHA2, EPHB2, EPHX1, EPRS1, EPS8L2, ERAL1, ERCC6L, ERGIC1, ERGIC2, ERGIC3, ERLIN1, ERMP1, ERO1A, ESYT1, ESYT2, ETF1, ETHE1, EWSR1, EXOC1, EXOC3, EXOC4, EXOC5, EXOC6B, EXOC7, EXOC8, EXOSC4, EXOSC7, EXOSC9, EZHIP, EZR, FABP5, FADS1, FADS2, FADS3, FAF2, FAM114A1, FAM114A2, FAM3C, FANCA, FANCD2, FANCI, FAR1, FARSA, FARSB, FASN, FASTKD1, FASTKD4, FASTKD5, FAU, FBXL18, FBXO22, FBXO3, FDFT1, FECH, FHIP2B, FHL1, FHL2, FHL3, FHOD1, FIBCD1, FIGNL1, FIRRM, FKBP4, FKBP8, FLAD1, FLNA, FLNB, FLNC, FMNL1, FN3KRP, FNDC3A, FOXK1, FRYL, FSCN1, FSTL1, FTO, FXR1, G3BP1, G6PD, GALNT2, GANAB, GAPDH, GART, GBA1, GBF1, GCLC, GCLM, GCN1, GDI2, GEMIN2, GEMIN4, GEMIN5, GET3, GET4, GFPT1, GGCT, GGCX, GHDC, GID8, GIGYF2, GLG1, GLMN, GLOD4, GLRX, GLS, GLUD1, GMDS, GMPS, GNA11, GNAI2, GNAI3, GNAS, GNB1, GNB1L, GNB2, GNPAT, GOLGA4, GOLT1B, GOSR1, GOSR2, GPAA1, GPAT4, GPD2, GPHN, GPHRB, GPN1, GPRASP2, GPX8, GRAMD1A, GRAMD1B, GRAMD1C, GRAMD2B, GRB2, GRHPR, GRN, GSDMD, GSPT1, GSR, GSTP1, GTF2I, H1-10, H1-2, H2AC20, H2AC6, H2AZ2, H2BC13, H3-3A, H4C1, HACD3, HACL2, HADHA, HADHB, HAT1, HAX1, HCCS, HCFC1, HDAC1, HDAC10, HDAC6, HDGF, HEATR1, HEATR3, HEATR6, HEXIM1, HGH1, HIGD1A, HK1, HLA-A, HLA-B, HLA-C, HLTF, HM13, HMGB1, HMGCL, HMMR, HMOX1, HMOX2, HNRNPA1, HNRNPA2B1, HNRNPA3, HNRNPD, HNRNPF, HNRNPH1, HNRNPK, HNRNPM, HNRNPU, HNRNPUL1, HPRT1, HSBP1, HSD17B10, HSD17B11, HSD17B12, HSD17B4, HSDL1, HSDL2, HSP90AA1, HSP90AB1, HSP90B1, HSPA1B, HSPA4, HSPA5, HSPA6, HSPA8, HSPA9, HSPB1, HSPBP1, HSPD1, HSPE1, HSPH1, HTATIP2, HUWE1, IAH1, IARS1, IBA57, IDH3B, IGF2R, IGFBP7, IKBIP, IKBKB, IKBKG, IL18, ILF2, ILF3, ILKAP, IMPDH2, INF2, INTS1, INTS5, INTS9, IPO11, IPO13, IPO4, IPO5, IPO7, IPO8, IPO9, IQGAP3, IRAK1, IREB2, ISOC1, ISOC2, ITGA2, ITGA3, ITGA5, ITGA6, ITGAV, ITGB1, ITGB5, ITPRIP, JCHAIN, JPT1, JUP, KANK2, KARS1, KCTD7, KDSR, KHDRBS1, KHSRP, KIF11, KIF14, KIF2A, KIF2C, KIF4A, KIF5B, KNSTRN, KNTC1, KPNA2, KPNB1, KPRP, KRT18, KRTAP11-1, KRTAP13-1, KTN1, L2HGDH, LAMB2, LAMB3, LAMC1, LAMP1, LANCL1, LANCL2, LARP1, LARS1, LAS1L, LASP1, LBH, LBR, LCLAT1, LCN1, LDHB, LDLR, LETM1, LGALS1, LGALS3BP, LIMA1, LIMD1, LMAN1, LMAN2, LMAN2L, LMF2, LMNA, LMNB1, LPCAT1, LPCAT3, LPGAT1, LPP, LRCH4, LRP1, LRPAP1, LRPPRC, LRRC40, LRRC59, LRRC8E, LSR, LSS, LTF, LTN1, LUC7L2, LUZP1, LYPLA1, LYPLA2, LYSMD2, LYZ, M6PR, MACF1, MAD2L1, MAEA, MAGEA1, MAGEA4, MAGEB2, MAGED1, MAGED2, MALT1, MAN1A1, MAN1B1, MAN2A1, MAP2K3, MAP4, MAPK1, MAPK8, MAPKAPK3, MARCHF5, MASTL, MAT2A, MAVS, MBOAT7, MCAM, MCCC2, MCM3, MCM5, MCM7, MCMBP, MED23, MEMO1, METAP1D, METTL2B, MFF, MFN1, MFN2, MICAL1, MICAL2, MIF, MIS18A, MLEC, MLKL, MLST8, MMADHC, MMS19, MOB4, MOCS2, MOGS, MON2, MOV10, MPDU1, MPG, MPO, MRC2, MRE11, MROH1, MRPL12, MSH2, MSH6, MSMO1, MSN, MTAP, MTCH2, MTDH, MTHFD1, MTHFD1L, MTOR, MTPN, MTX1, MUC5B, MVB12A, MVD, MVP, MYBBP1A, MYCBP, MYD88, MYH9, MYL12A, MYL6, MYO1B, MYO1C, MYOF, NAA40, NACA, NACC1, NANP, NAP1L1, NAP1L4, NAPA, NASP, NAXE, NBAS, NBEAL2, NCAM1, NCAPD2, NCAPG, NCAPG2, NCAPH, NCBP1, NCBP2AS2, NCDN, NCEH1, NCKAP1, NCLN, NDC1, NDC80, NDUFA5, NDUFA6, NDUFA9, NDUFAF2, NDUFS3, NDUFS7, NDUFS8, NDUFV2, NEDD1, NEDD4L, NEK7, NEK9, NELFB, NELFCD, NELFE, NFKB1, NFKB2, NFU1, NGLY1, NIPSNAP1, NIPSNAP2, NME1, NME2, NME7, NNMT, NOL11, NOMO3, NOP2, NOP58, NOP9, NOSIP, NOTCH2, NPC1, NPM1, NPM3, NR3C1, NRAS, NRDC, NSDHL, NSF, NT5DC1, NT5DC2, NTMT1, NTPCR, NUBP1, NUBP2, NUCLEOLIN, NUDC, NUDT11, NUDT16L1, NUP107, NUP155, NUP160, NUP188, NUP43, NUP62, NUP85, NUP93, NYNRIN, OAT, OCIAD2, ODR4, OGFR, OGT, OLA1, OPA1, OSBP, OSBPL10, OSBPL9, OTUB1, P4HB, PABPC1, PABPC4, PAICS, PALLD, PAM16, PAPSS1, PARK7, PARP1, PARP9, PARS2, PBK, PBXIP1, PCBP1, PCBP2, PCID2, PCLAF, PCMT1, PCYOX1, PCYOX1L, PDCD2, PDCD2L, PDCD6, PDCD6IP, PDE12, PDF, PDIA3, PDIA6, PDLIM4, PDS5A, PDXK, PEF1, PELO, PEX16, PFAS, PFDN2, PFDN6, PFKP, PFN2, PGAM1, PGRMC1, PGRMC2, PHB1, PHB2, PHGDH, PHKG2, PI4K2A, PI4KA, PIGK, PIGR, PIGS, PIGT, PIGU, PISD, PITHD1, PITPNB, PKD2, PKM, PKP2, PLAA, PLCB3, PLD3, PLEC, PLIN2, PLIN3, PLK1, PLPBP, PLS3, PLXNB2, PML, PMPCB, PNPLA6, PNPO, PODXL, POLDIP2, POLR2B, POLR2J3, PON2, POR, PPA1, PPFIBP1, PPIA, PPM1G, PPME1, PPOX, PPP1CA, PPP2CA, PPP2R1A, PPP2R1B, PPP2R2A, PPP3CA, PPP6C, PPP6R1, PPP6R3, PPT1, PRAF2, PRAME, PRDX1, PRDX2, PRDX3, PRDX4, PRDX5, PRDX6, PREB, PRIM1, PRKAA2, PRKAG1, PRKAR1A, PRKAR2A, PRKCSH, PRKDC, PRKRA, PRMT1, PROCR, PRPF19, PRPS1, PRRC1, PSAP, PSMA1, PSMA2, PSMA3, PSMA5, PSMA6, PSMA7, PSMB1, PSMB2, PSMB6, PSMB8, PSMC1, PSMC2, PSMC3, PSMC4, PSMC5, PSMC6, PSMD1, PSMD11, PSMD12, PSMD13, PSMD2, PSMD3, PSMD4, PSMD6, PSMD7, PSMD8, PSMD9, PSME1, PSME2, PSME3, PSMF1, PTBP1, PTER, PTGES2, PTGES3, PTK7, PTPMT1, PTPN1, PTPN11, PTPN23, PTPRF, PTRH2, PYCR1, PYGB, PYGL, QSOX2, RAB10, RAB11B, RAB11FIP2, RAB13, RAB14, RAB18, RAB1A, RAB1B, RAB21, RAB23, RAB2A, RAB31, RAB32, RAB34, RAB35, RAB3B, RAB3GAP1, RAB3GAP2, RAB43, RAB4A, RAB5A, RAB5B, RAB5C, RAB6B, RAB6C, RAB7A, RAB8A, RAB8B, RAB9B, RAC1, RACK1, RAE1, RALA, RAMAC, RAN, RANBP1, RANBP10, RANBP6, RANGAP1, RAP1A, RAP1B, RAP2B, RARS1, RASA4, RBBP4, RBBP7, RBFOX2, RBM39, RBM4, RBMXL1, RCC2, RCN2, RDH11, RDH14, RECQL, REEP4, REEP5, REEP6, RELA, RELL1, RER1, RETREG3, RETSAT, RFC2, RFC3, RFC4, RFT1, RHOA, RHOC, RHOF, RHOG, RHOT1, RHOT2, RICTOR, RIGI, RIMOC1, RINT1, RIPK1, RIPK2, RNF149, RNF20, RNF213, RNMT, RNPEP, ROCK2, RPL10, RPL10A, RPL11, RPL12, RPL13, RPL13A, RPL14, RPL15, RPL17, RPL18, RPL18A, RPL19, RPL21, RPL23, RPL23A, RPL24, RPL26, RPL27, RPL27A, RPL28, RPL29, RPL3, RPL30, RPL31, RPL32, RPL34, RPL35, RPL35A, RPL36, RPL36AL, RPL37A, RPL38, RPL4, RPL5, RPL6, RPL7, RPL7A, RPL8, RPL9, RPLP0, RPLP1, RPLP2, RPN1, RPN2, RPS10, RPS11, RPS12, RPS13, RPS14, RPS15A, RPS16, RPS17, RPS18, RPS19, RPS2, RPS20, RPS21, RPS23, RPS24, RPS25, RPS26, RPS27, RPS27A, RPS27L, RPS28, RPS3, RPS3A, RPS4X, RPS5, RPS6, RPS7, RPS8, RPS9, RPSA, RRBP1, RRM1, RRM2, RRM2B, RRP1, RRP12, RTCB, RTF2, RTN3, RTN4, RTRAF, RUFY2, RUVBL1, RUVBL2, S100A11, S100A16, S100A2, S100A6, S100A7, S100A8, S100A9, SAAL1, SACK1D, SACM1L, SACS, SAR1A, SCAMP1, SCAMP2, SCAMP3, SCARA3, SCARB2, SCCPDH, SCD5, SCFD1, SCFD2, SCLT1, SCRIB, SDHA, SDHB, SEC11A, SEC13, SEC16A, SEC22B, SEC23A, SEC23B, SEC23IP, SEC24B, SEC24C, SEC31A, SEC61A1, SEC61A2, SEC61B, SEC63, SEH1L, SEL1L, SELENOI, SEPTIN7, SERBP1, SERPINH1, SESTD1, SET, SF1, SF3B2, SF3B3, SF3B6, SFN, SFPQ, SFXN1, SFXN3, SGPL1, SGTA, SH3GL1, SH3GLB1, SH3GLB2, SHC1, SIAH1, SIGMAR1, SKA1, SKP1, SLC12A2, SLC12A7, SLC16A1, SLC1A4, SLC1A5, SLC25A10, SLC25A13, SLC25A3, SLC25A5, SLC25A6, SLC27A1, SLC27A4, SLC2A1, SLC2A3, SLC30A7, SLC35E1, SLC35F2, SLC39A11, SLC39A14, SLC39A7, SLC3A2, SLC5A6, SLC67A1, SLC75A1, SLC7A1, SLC7A5, SLFN5, SLIRP, SMAP1, SMARCC2, SMARCE1, SMC2, SMC4, SMCHD1, SMPD4, SMYD5, SNAP23, SNAPIN, SNRNP200, SNRNP70, SNRPA1, SNRPD2, SNRPN, SNX1, SNX2, SNX6, SNX8, SOD1, SPAG5, SPC24, SPCS2, SPCS3, SPNS1, SPR, SPRYD7, SPTBN1, SPTLC1, SPTLC2, SQLE, SQSTM1, SRGAP2B, SRI, SRP19, SRP54, SRP68, SRP72, SRPRA, SRPRB, SRR, SRRM2, SSB, SSC4D, SSR1, SSR4, STARD13, STARD7, STAT1, STAT3, STAU1, STEAP3, STIP1, STMN1, STOML2, STRAP, STT3A, STT3B, STX10, STX12, STX16, STX17, STX18, STX5, STX6, STX7, STX8, STXBP3, SUGT1, SUMO4, SUN2, SURF4, SV2A, SYMPK, SYNCRIP, SYNE1, SYNGR2, SYNJ2BP, TACC3, TAF6L, TAGLN2, TAMM41, TANGO6, TAP1, TAP2, TAPBP, TARDBP, TBC1D1, TBC1D15, TBCB, TCAF1, TCOF1, TCP1, TECR, TELO2, TEX264, TFB2M, TFRC, TGM2, THADA, THEM6, TIGAR, TIMM44, TIMM50, TK1, TKT, TLN1, TM9SF2, TM9SF3, TM9SF4, TMED1, TMED10, TMED4, TMED5, TMED7, TMED9, TMEM109, TMEM165, TMEM167A, TMEM205, TMEM214, TMEM33, TMEM43, TMPO, TMT1A, TMUB1, TMX1, TMX2, TMX3, TMX4, TNPO1, TNPO2, TNPO3, TNS3, TOMM70, TOP2A, TOR1A, TOR1AIP1, TOR1AIP2, TPD52, TPD52L2, TPI1, TPM3, TPM4, TPP1, TRABD, TRAF2, TRAP1, TRAPPC3, TRAPPC5, TRIM25, TRIM32, TRIM4, TRIM47, TRIM5, TRIM65, TRIP13, TRIP6, TRMT112, TSC2, TSG101, TSN, TSPYL5, TTC1, TTC27, TTC4, TTI1, TTI2, TTK, TTYH3, TUBA1A, TUBA1B, TUBA1C, TUBA3E, TUBA4A, TUBB, TUBB2B, TUBB3, TUBB4A, TUBB4B, TUBB6, TUBB8, TUBG1, TUBGCP2, TUBGCP3, TUFM, TUSC3, TUT4, TWF2, TXLNA, TXN, TXN2, TXNDC12, TXNDC17, TXNDC5, TXNL1, TXNRD1, TYMS, U2AF1L4, U2AF2, UBA1, UBA6, UBAP2, UBE2A, UBE2D2, UBE2G2, UBE2L6, UBE2N, UBE3A, UBE3C, UBL4A, UBQLN1, UBR1, UBR4, UBR5, UBTF, UBXN1, UBXN4, UCK2, UEVLD, UFC1, UFL1, UFSP2, UGT8, UMPS, UNC13D, UNC45A, UPP1, UQCRC1, UQCRC2, USE1, USO1, USP10, USP15, USP22, USP24, USP34, USP5, USP7, USP9X, UTP4, VAC14, VAMP3, VAMP7, VAPA, VAPB, VAT1, VCL, VCP, VDAC1, VDAC2, VDAC3, VIM, VKORC1L1, VMP1, VPS13A, VPS13C, VPS28, VPS37A, VPS37B, VPS45, VPS53, VRK2, VTI1A, VTI1B, WAPL, WASF2, WASHC5, WDCP, WDR26, WDR3, WDR43, WDR77, WLS, WSCD2, XPO1, XPO4, XPO5, XPO7, XPOT, XRCC5, XRCC6, XRN2, YBX1, YIPF5, YIPF6, YRDC, YTHDF1, YWHAB, YWHAE, YWHAG, YWHAQ, YWHAZ, ZC3HAV1, ZC3HAV1L, ZFP36L1, ZFPL1, ZFYVE1, ZMPSTE24, ZNF185, ZNF618, ZRANB2, ZW10, ZWINT, ZYX

Column: 41467_2022_33933_MOESM5_ESM.xlsx-Ark1-The_proteome_of_GRAMD1C_depleted_cells
Caption: to the OXPHOS proteins in GRAMD1C knockdown cells (Supplementary Fig. 5c–e and Supplementary Data **2**)  Supplementary Data 2
Genes (226): ABCB7, ACTR10, ADNP, AKR1B1, ALDH16A1, AMIGO2, AP2M1, AP3M1, APOB, ARF4, ARFGAP2, ARID1A, ARPC5, ASPSCR1, ATXN2L, C11orf68, CAMK2D, CAP2, CAPG, CAPNS1, CCDC47, CD2BP2, CD59, CDC27, CDH13, CDK11A, CENPF, CEP43, CHCHD2, CHMP1A, CHTOP, CKS1B, CLN6, CMTR2, CNOT12, COG8, COMMD8, CORO7, CRIP2, CSNK1A1, CSRP2, CT45A3, CWC22, CZIB, DAD1, DBI, DCK, DECR1, DIABLO, DIDO1, DKC1, DNAJC2, DUSP12, EDF1, EEF1B2, EIF3E, EIF3K, ELAC2, EPB41L3, ERLIN2, EXOSC4, FASTKD2, FIBP, FN1, FRYL, GCLC, GHITM, GINS2, GLO1, GLOD4, GNE, GNL3, GSK3B, GTF3C3, GYG1, HMGA1, IDH3A, IFT25, ILKAP, INTS1, IQGAP3, ISG20, ITGA3, IVD, JMJD6, LLGL1, LSG1, LSM12, LSM2, LYAR, LYPLAL1, MACROH2A2, MAP3K14, MCMBP, MCRIP1, MESD, METTL3, MKI67, MPHOSPH10, MPHOSPH6, MPRIP, MRC2, MRGBP, MRPL39, MRPL47, MRPS25, MT-CO1, NAA15, NAXE, NCK2, NDRG1, NDUFA11, NDUFV2, NEFL, NES, NFKB1, NOA1, NPC2, NT5DC1, NUP98, ORC3, ORC5, OXA1L, PAPSS1, PCID2, PDLIM2, PELO, PEX19, PFDN1, PFKFB4, PGM3, PGP, PGRMC2, PIN4, PIP4K2C, PLAUR, PLEKHO2, PMM2, PODXL, POGZ, POLE, PPP1CB, PPP6C, PRDX4, PRIM2, PRP4K, PRPSAP1, PSEN1, PSMD14, PSME3IP1, PSMG2, PTGR2, PTMA, PYCR2, QSOX2, RAB21, RAB23, RAB31, RAB32, RAB3B, RAB3GAP1, RBMX, REXO2, RHOT1, RIC8A, RIF1, RNF123, RPL17, RPL7L1, RPS28, RPS29, RTCA, RTF2, SAR1A, SART1, SCP2, SCPEP1, SCRN2, SDHB, SEC16A, SEPHS1, SEPTIN8, SF3A2, SF3B5, SLTM, SMYD5, SNTB2, SOD2, SPATS2L, SPRYD4, SQLE, SRA1, SRGAP2B, SRRT, STARD9, STX12, SUCLA2, SUCLG1, SUMO2, SYNE2, SYNJ2BP, TAF9B, TAP1, TBC1D13, TBL2, THOC5, TIMCC, TMCO1, TMED2, TPP1, TPX2, TRIM23, TTC1, UBE2A, UBE2C, UBE2G1, UBE2G2, UTP15, UTP25, WDR18, YME1L1, YTHDC1, ZNF207, ZNF326, ZNRD2, ZYG11B
